Gene lists read by software from the paper's tables and supplementary files (Rummagene). Names were converted to human gene symbols, whatever the organism studied; row order is not kept.

Genes (5): COL1A1, COL2A1, RPL13A, SOX9, TBP
Column: fbioe-12-1360089.nxml-TABLE_1-Gene

Paper: PMC10978724
